Paper: PMC4231772
Source: Rummagene, which extracts columns of genes from supplementary tables. Genes are given as human symbols even where the study used another organism, and not in the table's order.

Column: gku929.nxml--Gene
Caption: were measured in triplicate by RNA-seq (Gene expression changes are detailed in Supplementary Table S**3**)  Genes repressed by MEK inhibition that are most activated by ETS1 knockdownDUSP4SPRY4SPDEFDUSP6DHRS3MLPHFOXL1DKK1PRSS22SUSD2
Genes (10): DHRS3, DKK1, DUSP4, DUSP6, FOXL1, MLPH, PRSS22, SPDEF, SPRY4, SUSD2
